Paper: PMC9319012
Source: Rummagene, which extracts columns of genes from supplementary tables. Genes are given as human symbols even where the study used another organism, and not in the table's order.

Column: cells-11-02210.nxml--Gene
Caption: using SYBR Green Master mix (ThermoFisher Scientific, San Jose, CA, USA) and gene-specific primers (**Table 1**)  Quantitative RT-PCR primersGFPT2GNPNAT1PGM3UAP1OGTMGAT1OGG1
Genes (7): GFPT2, GNPNAT1, MGAT1, OGG1, OGT, PGM3, UAP1
